Source: Rummagene, which extracts columns of genes from supplementary tables. Genes are given as human symbols even where the study used another organism, and not in the table's order.

Genes (33): ACTC1, ARPC3, ATRX, CCT6A, CDCA7, CHAF1B, DBN1, DHX15, FBL, HDAC2, HELLS, INCENP, MRE11, MTA2, NUP188, NUP35, NUP50, PLK1, PPP1CA, PSMA2, RCC1, RPA3, RPL27A, RPS9, SMARCA5, SSRP1, SUPT16H, TIMELESS, TRIM28, TTF2, UHRF1, XIAP, ZP3
Column: 41467_2020_15180_MOESM4_ESM.xlsx-Sheet1-Gene
Caption: mitotic extract derived from unfertilized eggs allows their efficient replication in interphase extract6 (Fig. **1**)  Supplementary Data 1

Paper: PMC7067836
